Paper: PMC12376548
Source: Rummagene, which extracts columns of genes from supplementary tables. Genes are given as human symbols even where the study used another organism, and not in the table's order.

Column: ADVS-12-e16326-s006.xlsx-Sheet10-GCN_of_W18_and_W19_human_β_δ_α_and_PP_cells_from_Yu_et_al_related_to_Figure_6B
Genes (202): CD24 ECEL1 ACSL1 TOMM20 TSC22D3 AKT1 PPP1R1A GPR160 PLAC8 RASA4 PLAGL1 HADH VIL1 PTPRF PLCXD3 PHACTR2 HSPA2 ZNF22 NUDT16 PLK2 TMEM176A NEUROD1 KCNK16 MGST1 NPTX2 FKBP5 MAP2 H2AZ1 EGFL7 STMN2 TM4SF4 SOX4 CLU HPCA PCDH17 PARVB SF3B5 CCSER1 SMIM24 GDA ASPH CADM1 FABP5 ABRACL KIF5C MLXIPL ABAT RUFY3 HIGD1A TFCP2L1 CHGA ASB9 SLC29A4 CCND2 HNRNPA1L2 XXYLT1 APOH TRPM3 GC LEPR GLIPR2 NOL4 SLC30A9 CCDC167 IGFBP5 HECTD4 PCP4 CD9 INS MT-ND4L PFKFB2 NR0B2 MAP4K2 MFAP4 EEF1B2 MEIS2 ACVR1C RAB29 GPD1 RIN2 DLK1 CHGB APMAP CANX TUBA1B TMEM176B ASS1 ZNF189 TMEM123 GCG SCGB2A1 COXFA4L3 UBE3C SLC7A8 KCNJ8 MS4A8 LITAF PDK4 FAP SLC30A8 IGSF1 ZMIZ1 PEMT ROBO2 TDRD9 CD99 NREP CBX6 MAL2 SCD5 SYT13 SCG2 PRDX4 HEBP2 TBC1D24 CDK5R1 DHRS2 ERO1B MAP1B RIIAD1 HOPX FRZB RGS2 ARX PLD3 ANKS1B GLS FXYD2 IGF2 MAFB ZBTB16 TACC3 INPP5F APOBEC2 CCNB1IP1 SAMD4B MAN1A1 INSM1 P2RY1 GNG4 ALDH1A1 AOPEP PRR15L MSANTD4 SLC7A2 OLFML3 VEGFA SCIN C12orf75 DIRAS3 G0S2 DMTN HHEX IRX2 SET SORL1 AQP3 RWDD4 QPCT IAPP NBEAL1 TFF3 MEST SERPINA1 FXYD3 PABPN1 DCDC1 SYT7 TMEM190 LDHA MT-ND3 PKIB CRH F10 NR3C1 KNDC1 CERK DPP4 ANXA2 PYY SLC38A1 PCSK1 TFPI HEPACAM2 AP3B1 PTPRT FAM161A EMP2 RAB3B GPX3 TUBB2B PDCD5 NDRG4 IGF1R CDK6 RXRG EIF1AY PKP2 PCSK2 LY6H SPTSSB TSPYL1

Column: ADVS-12-e16326-s006.xlsx-Sheet11-GCN_of_W18_and_W19_human_α_and_PP_cells_from_Yu_et_al_related_to_Figure_6D
Genes (61): WSB1 TUBA1A NDUFV2 GCG TIMP1 HIGD1A CHID1 TPI1 SEC11C CD63 ALDH1A1 PKM HSP90B1 FXYD2 ATP5PB TPPP3 FXYD3 ATP5F1B ANXA5 SLC30A8 IGFBP5 STMN2 TUBA1B IGF2 MAFB PSMA4 IRX2 TMEM59 SPINT2 BPTF MYL6B MGST1 FKBP3 KCNK16 ISL1 NUCKS1 CD151 CRYBA2 PPIB SCGB2A1 HLA-A BSG NEUROD1 NUCB2 CLU PLAGL1 PRDX4 SSR2 PRMT1 TMSB10 RBP1 RAN SCGN ETV1 PLD3 SUCLG1 GLS SLC7A2 SLC25A5 ATP6V0B FABP5

Column: ADVS-12-e16326-s006.xlsx-Sheet4-GCN_of_adult_human_β_δ_α_and_PP_cells_from_Augsornworawat_et_al_related_to_Figure_6L
Genes (413): ODAD2 CDH8 NLGN4X PCSK5 PCSK1 SH3RF1 SLC8A1 SGIP1 ENDOD1 CDH20 LMNTD1 FAT1 PLPPR1 KCNIP1 ABTB3 NEDD9 LMO3 SERPINA1 ECEL1 TFPI GC ROBO2 HADH NPTX2 ASXL3 EPHA6 AHR BICC1 TNFRSF12A NRG3 PALM2AKAP2 FOSB BCHE OSBPL8 ADGRG5 TGFBR3 EYA4 PACRG TOX3 PEX5L PLCXD3 SLC6A4 TSHZ3 IRX2 LEPR TMEM108 SAMD5 MEIS1 ASB4 TIMP2 PLPPR4 MLPH XYLT1 RASGEF1B ADGRG1 SEMA3E PEG10 SEMA6D ESRRG C1orf21 SLC38A4 CHRM3 ABCC8 NPAS2 LINGO2 MDFIC FAM135B STAT4 ADCYAP1 EEPD1 GPC6 CNTN4 PLCE1 NALF1 MYO10 DACH2 CA10 DPYD VAV3 SLC35F4 CNTNAP5 GLRA1 RYR2 GHSR GRIN2A ROBO1 POU6F2 SYT13 PLD1 LRP1B CTTNBP2 PTH2R IGFBP2 DOCK4 AUTS2 DLK1 GABRG2 ZNF608 EPB41L2 THSD7A LDLRAD4 FSTL5 CACNA2D3 NHSL1 KLHL13 GLI3 KIAA1549L SEC11C HSP90B1 DCC ETV1 CARD11 LPAR1 KIAA0319 IER3 PCSK2 UNC5B VGF TENM2 NHS IGSF11 BANK1 SURF4 ST6GALNAC5 OTOGL SYNDIG1 GNAI1 MRC1 WWC2 DHRS2 PPFIA2 EDN3 WWC1 PRSS23 FAM110B TRPM3 KCNT2 SLC9A9 IKZF2 TSHZ2 MAFA PRUNE2 GAS2 PPP2R2B C1QL1 MEST VAT1L SYT1 RBFOX3 MAMLD1 MMP16 GPC5 FGF14 PHACTR1 NAV3 FBXL7 CIROZ ADGRL2 ELMO1 EYA1 NRXN3 BACH2 SLC4A4 RERG JAKMIP2 TSPAN1 PRKD1 PAPPA2 PRLR MTUS2 VMP1 ATP1B3 PRMT9 G6PC2 KCNH7 MCF2L2 ST8SIA4 TRPS1 PRICKLE1 RPS6KA3 FOSL2 HSP90AA1 ANK3 ZNRF1 USP53 GLS EGR4 OSBPL6 PCED1B SORBS1 VEGFA DGKB CDKN1C DCHS2 USH2A SPOCK3 ARHGEF38 TUBA1A KLHL29 SIPA1L2 MLIP TM4SF4 ANKS1B LRAT ADGRB3 NEFM NEGR1 NTNG1 PPY BTG2 PTPRG CDH10 STK32A KIAA1217 CAMK2G OSBPL10 GAB1 ENOX1 EFNA5 SNTG1 SPC25 MYO16 SLC30A8 ALDH1A1 ANK2 DOK6 LDB2 LOXL4 GALNT13 RBP4 RBBP8 C2CD4A FFAR4 FYB2 TBL1Y CADM2 ITGA1 KHDRBS2 CRYBA2 TPK1 DPP4 KIRREL3 FOXP2 XPR1 AHRR PAPSS2 HDAC9 HECW2 PPM1E ULK4 WLS DOCK10 GAPDH TGFBR2 NDST4 ARRDC4 CTNNA2 MPPED2 NCKAP5 CNTN5 FGF12 OPRD1 TIPARP SYT16 DPYSL3 HHEX MANF NR4A1 SLC7A2 TMEM236 HS3ST3B1 RBPMS PLCH1 TENM3 EPHA5 GRM7 MUC13 SNTG2 EYS DLC1 TENM4 MLLT3 NAV2 HTATSF1 INPP4B SCG2 GPM6A CRACD NECTIN3 EDARADD PELI2 DOCK3 NYAP2 AGTR1 GRIA1 FIGN ESR1 LRMDA IL1RAP TOX2 LRFN2 NTN1 NRG1 MAFB SMOC1 SLC6A6 CSGALNACT1 DEPTOR PCDH9 RGS4 ROR2 MACC1 EPHA4 MTUS1 PRKCA GALNTL6 FNDC3B NR4A2 SLC17A6 CYYR1 PDZD2 OPRM1 STXBP6 TXNIP WSCD2 ERBB4 PPP4R4 FXYD2 TMEM178B CHST9 PCDH10 ZNF385D SPOCK1 ASIC2 TFF3 LRRTM4 DLG2 NR4A3 GULP1 ARSJ KCNC2 SLCO1A2 TMEM164 CHST8 L3MBTL4 WWOX FMNL2 HSPA5 UCHL1 AKAP12 CPNE8 PRG4 SHISA6 PCK1 RUNX1T1 ADCY2 PRICKLE2 ABI3BP SLC38A1 GSN NPFFR2 HAP1 FOS ATRNL1 LRRC4C PTPRK KLHL1 CTNNA3 STX1A SLC44A5 GRIK2 PALLD SACK1B PAIP2B EBF1 LRRTM3 SERTM1 SLC2A13 CHGA MCC ZNF331 GLIS3 CASR RGS2 REG3A ANO3 SLC7A5 ITPR1 PDE3A HS6ST3 PDE7B CD36 PDE10A ADARB2 SIM1 SAMD11 GAD2 CNKSR2 CADM1 FAP RALYL GRIA4 F5 DMD NR5A2 BMP5 STK32B PCDH7 PXK DAB1 KCTD16 NPNT KCNJ3

Column: ADVS-12-e16326-s006.xlsx-Sheet5-GCN_of_adult_human_δ_cells_from_Augsornworawat_et_al_related_to_Figure_6N
Genes (53): CDH18 P3H2 FABP5 TENM2 PCDH9 CHST8 HAP1 SOX5 DACH1 FOXP2 GALNT17 SIM1 ERBB4 NPY ROBO1 PCDH7 CADM2 BMP5 ROBO2 THSD7A DGKB TENM4 CALCB CACNA2D3 KCNIP4 SDK1 PCSK1 SEMA5A PTPRG SEMA3D RGS2 SNTG1 LRRTM4 PTPRZ1 GRIA4 RBP4 GRM3 SLC17A6 LDLRAD4 GABRG2 KCNC2 CDH12 FAM163A PPFIA2 KIRREL3 F5 GRIK2 FSTL5 CNTN5 ECEL1 PDZRN4 LSAMP PAM

Column: ADVS-12-e16326-s006.xlsx-Sheet6-GCN_of_adult_human_β_δ_α_and_PP_cells_from_van_Gurp_et_al_related_to_Figure_S8H
Genes (289): RASD1 SLC17A6 C14orf132 FUCA1 KCTD12 SLC6A4 PCP4 PRUNE2 KANK1 CETN2 GLS F10 GABRB3 PAM NEFM PLK2 TGFB1 CIROZ LOXL4 CHRM3 SLC7A2 KIF19 PPP1R1A PHACTR2 ABCC8 TLE1 PPP2R2B ENPP2 SYT1 WLS CBLN4 SPC25 SAMD11 PCDH8 C11orf96 NPTX2 PRKACB IDH1 ELF3 SLC7A14 TMEM47 FSTL4 FABP5 GCNT3 RPGR UGDH SLC4A4 PFN2 PRSS3 KCNK16 RDH10 TMEM54 CDKN1A CDKN2C JSRP1 H2AC25 EHF ITGA6 CRIP2 GPX3 TENM2 NUDT3 MAFA PEMT UCHL1 ENTPD3 ZFP36L1 ITPR2 SERPINB1 PCLO ABCB1 SSTR1 ADCYAP1 SOD3 NEURL3 FKBP2 SAT1 TMEM176B COTL1 TSPAN1 C1QL1 TM4SF1 TRPM3 BCHE RPS6KA3 HHEX IGFBP2 OTULINL ROBO1 SIPA1L2 LMNA PCSK2 PFKFB2 SSTR2 TSPAN13 EPHX1 ABLIM1 TCAF2 KCNQ2 MPC1 KCNJ8 MMP16 TMSB10 IER3 AP1S2 KIRREL3 ALDH1A1 CRH GADD45G FAP KCTD16 ZMYND8 ID2 ELL2 QSOX1 SMIM24 ERO1B GPC6 DPP4 MUC13 TMEM176A GCG SMARCD3 EPAS1 SLC40A1 LIMA1 SUSD4 CKB IGFBP7 OSBPL8 FGD4 NUPR1 GC SPTBN1 GLIS3 SPOCK3 FKBP11 VIM CCND1 CARTPT PPDPF NKX6-1 ANK3 PDLIM1 FXYD3 TENM3 HIGD1A ASRGL1 S100A11 PAK3 HSPA8 DEUP1 PTP4A3 PRDX1 SPMIP6 DAPL1 SAMD5 RGS2 NCOA7 MAPT ZNRF1 APOH ANK2 TFPI CARHSP1 ROBO2 NUCB2 DSP CD9 CNKSR2 EYA4 MAP1B LIMCH1 LMCD1 ITGA1 PLIN2 HOPX TMEM208 JUN C12orf75 DOCK10 SRD5A1 NEDD9 DLK1 TCAF1 TPPP3 LAMB1 CUX1 SELENOW TMEM45B OPRD1 ETS2 MCU NEDD4L LRIF1 CD82 AGPAT2 SELENOM IAPP LARP6 RGS4 TSHZ2 AMOTL1 SLC30A8 GRIA3 MNX1 PAPPA2 SEMA3E PCSK1 GSN PALLD HPGD PAPSS2 OGFRL1 TPM4 PCDH10 FAM135A CHCHD10 SSX2IP MAP2 SMAD9 SYT13 EGFL7 LMO2 FSTL5 PDE4D SLC38A1 HSPB6 PLIN3 CALY LAPTM4B MCC MPP1 CFAP95 FFAR4 TXNIP CD68 EXPH5 ABCC9 G6PC2 CD24 CASR FXYD2 POPDC3 IRX2 HSPB1 ZFP36 MSN SERPINE2 SERPINA1 TUBA1C TMEM236 PCDH9 SLC2A13 IL1RAP GJD2 SYT7 FXYD5 NBL1 INPP5F CARD11 VMP1 TUBB2A FGFR1 MAFB LEPR CITED2 SLC7A8 ARX FEV ASCL1 KLF6 MSANTD1 CXADR DBI HLA-E UNC5B CRYBA2 RGS16 ADRA2A RBBP8 FAT1 RHOB LMO1 EZR SLC6A6 ACLY ELMO1 CTSZ

Column: ADVS-12-e16326-s006.xlsx-Sheet7-GCN_of_adult_human_δ_cells_from_van_Gurp_et_al_related_to_Figure_S8I
Genes (90): PLD3 FAT1 ATRNL1 PPP1R12B DAPL1 FXYD6 AMPH TP53I13 STAU2 PAM SRGAP1 IGFBP7 SLC8A1 FOXP2 TPPP3 BEND6 CALY SERPINE2 ZEB2 OLFM2 PPFIBP1 GSN FABP5 SEMA6A NDRG4 AKAP7 CHST8 CKAP4 ARL4D TMEM176B TRIM9 DNM3 SYT1 IDH1 ASCL1 C12orf75 PCSK2 IGSF1 CRYGD TGFB1 QSOX1 NPY PCDH7 CPNE4 DHRS2 CALCB TMEM176A GAST DST SCG2 EPAS1 STOM HAP1 STXBP6 GOLM1 CCDC28B LDHB RBFOX1 SHISA6 CAMK2N1 BCHE PCSK1 CDK5R1 LDAF1 FJX1 PDLIM2 CNP RGS16 GABRG2 AGPAT2 RGS2 TMEM130 NEFM SHISAL2B PDK3 DLG2 RAB3B NECAB1 HSPB6 MAP2 CABP7 SLC17A6 FAM114A1 PEPD SORD RGS4 ECEL1 TAGLN3 SERPINA1 ARID5B

Column: ADVS-12-e16326-s005.xlsx-Sheet2-DEGs_of_adult_human_β_δ_α_and_PP_cells_from_Augsornworawat_et_al_related_to_Figure_7B
Genes (1627): PSIP1 NR4A3 SGPP2 VKORC1 PTH2R REG1A SCN3A RAB28 TNRC6C ANK2 LMCD1 MDFIC NEUROD1 PRKD1 NBEAL1 TMX1 GTF3C1 GRAMD1B ROBO2 RPL21 SERPINA3 MIA2 CRACDL RGS9 EPB41L1 PAK3 NPAS2 HLCS TOX3 SAMD5 KCNMA1 ATP2A3 TFF3 SORBS2 RNASEK RPS13 ESR1 NALCN NUCB2 SLC2A13 AK5 FOXN3 LCLAT1 CSNK1G3 PERP FXYD2 CHST8 SSR1 CPLX2 TSPAN1 AGTR1 FEM1B ITGB1 HLA-E ABR SCN2A GAB2 GBE1 CRYBG3 NCOA1 ARNT2 KCNH6 STT3B CUTA SH3RF1 PBX3 PEPD ARSB SEC11C YPEL5 TPI1 SNX29 PALM2AKAP2 EHBP1 ZDHHC14 YWHAZ TIA1 KLHL29 PDK3 EML6 STK32A ZNF420 ARHGAP10 DST LRPAP1 CARD11 SLC23A2 B4GALNT3 FBXW4 WDFY2 PLD1 DNM3 PCK1 KIRREL3 KIAA0319 FAT1 IRF2BP2 ARX MBNL1 PLOD2 PRKCE USP25 PHACTR1 B9D1 ADGRL2 LDLRAD4 UBAP2 EPRS1 EXOC6B CTDSPL SEPTIN11 SP100 TARS1 PDE9A SEMA3E KIAA1217 SPINT2 RAB3B SCLT1 CD81 MEST ITGA1 ABCD3 CRYBA2 LY6H APBA1 EPSTI1 HNRNPA1 KANK1 MAPT STAU2 METTL9 RAPGEF1 TIPARP ABCA3 SEC14L1 ST8SIA4 FFAR1 ELAPOR1 MDH1 MAPK10 SLC25A13 HSD17B12 RBMS1 NEDD9 CALD1 H2AJ ZNF618 SLCO3A1 CPEB2 ITSN1 KLHL2 COG5 XKR6 DENND2A SAMTOR MDK PHACTR2 ACTR3 TTLL7 DENND1A WDR17 RBPMS KCNJ8 AFDN PSMA1 PLSCR4 MTUS1 PTPRM SFXN5 GNG12 SDC2 RAB3C P4HB BMPR1A BBS9 DNAJC10 BTAF1 SIK3 TMEM132D SLC41A2 TRPS1 DAPK2 COPZ1 NFKBIZ SPC25 ENPP1 PAN3 PCP4 DDX24 CPNE8 HLA-A ADCY9 CHKA KCNC2 SLCO1A2 NINL DCAF13 FYB2 RCAN2 SIM1 ENTPD3 TUBA1B SLC44A5 FOS CDKN1A SLC39A7 MAP4K5 TFPI SLC25A5 SNTG1 PICALM ANXA4 PHYHIPL STMN2 CTTNBP2 HYOU1 ARL15 SUMF1 HECTD2 DOCK4 OPHN1 NLRP1 PLD3 SIPA1L3 KIAA1958 RPL17 YPEL2 HAP1 TSPAN13 BMP5 SOS2 INPP4A TBC1D19 TOM1L1 RYK TNFRSF11A DPP6 TXNDC11 SYBU OSBPL10 GOLIM4 HSPA5 ELOVL6 FNIP2 KDELR1 LRP11 IL6R TMED7 CDK17 ASPH KSR2 DPYD STK3 NFE2L1 BAIAP2L1 JUNB FYN ABL2 DTNB KLHL3 GPC5 SLCO5A1 BACE1 CD55 TGFBR3 MAP2 ITGB8 SORL1 EIF1 PARD3 RALGPS2 PRMT9 FUT8 FSTL4 PLEKHA7 ERBB4 BUD23 RALGPS1 KCTD8 RPS28 SH3PXD2A KHDRBS2 ZNF318 SLC3A2 SBF2 NPHP4 ADGRB3 PRICKLE2 USP53 SIPA1L2 DNAJB9 USP24 OTOGL MUC13 CHGA TMED8 UTY PPP1R21 HADH SPATA6L ACSL1 ABCB1 HMGN5 ARID2 EMC7 INPP4B KCND3 FRYL BTG1 SPOCK3 ARL17B GAS2 ADGRG1 ADGRG5 AIG1 LDB2 UBE2W MTSS1 RPN2 MAN1A1 CSGALNACT1 KLF3 AGFG1 FILIP1L RAB30 PLCE1 SLC7A14 SPINK1 GALNT13 CLIP4 PBXIP1 EEPD1 PHLDB2 HSP90AA1 PPARA UNC80 STXBP6 FGF12 SMIM22 ATP6V0E2 PPY PACRG IQSEC3 DIS3L2 SNTG2 WSB1 RBM47 PRSS2 RPS20 PDS5A GPC6 ATP9B COX10 DSP CDC50A SETD7 FBXO16 SNX25 PPP3CA MACC1 TRAK1 PPP4R4 HSP90B1 NTNG1 HGD SLC24A3 NPAS3 SUMF2 C12orf75 ENOX1 RGS17 SPCS3 NFIA RNF217 CCNH VPS13A ELMO1 DISP1 DLC1 PDE3A ATE1 GRIK2 LMO1 CTNNA3 SSH2 CYSTM1 MYT1L PTPRG XPR1 IFI27L2 TIAM1 DACH2 SCGN MCUB ATP11A RASGRF1 RNF150 RPS6 TTC7B NAA20 PLPP5 CRIM1 MT-CYB PCDH17 RPL34 STAT4 OXCT1 RPS4X SLC17A6 PRSS1 TPM4 MAFA GLIS3 GLS ENDOD1 ATP10D DAB1 ANKRD12 SS18 GPX3 POLA1 CNP MAGI3 NRXN1 STX1A VAT1L ATP2B4 LRCH2 PHB1 LNPEP TENM2 EPC2 KCTD12 IL1RAP LRMDA AHR PXK BRD10 SMOC1 GATA6 KRT10 CLU SESN3 GJD2 DAG1 NT5DC1 CUX1 CAMK2N1 RPL13 ARL6IP5 PLEKHA6 STARD13 PDE4D SCMH1 RASSF6 GCFC2 PHC2 MYO1B DAPK1 NPTX2 VEGFA PHF21B SMURF2 ADGRV1 TULP4 STAM2 MAPK14 RICTOR HGSNAT SOBP KANSL1L TANC2 ADAMTSL2 ETFDH TMEM232 CD82 RBM6 CACNA2D1 ROBO1 DIP2C DNAJB11 NMNAT2 FER LEPR FZD3 TNS3 POFUT4 P4HA1 PRICKLE1 RAP1A ATF4 BEX1 EDN3 ROR1 ETV1 NKX6-1 SASH1 NEK7 SLC39A11 CAST PGAP1 CD24 ARHGEF28 TENT5A PHF3 SRSF11 LEPROT ARRDC4 IAPP SERINC1 LAMC1 ARHGEF38 DARS1 SLC30A8 COX7A2L ROCK2 PSD3 RPS27 MT-CO1 ATRNL1 RPL6 SPIRE1 RFX2 ODF2L VWC2L RIMBP2 INPP5F DENND1B DLGAP4 PPP2R2B DSCAML1 DNAJC1 DCAF6 EZR ACTB NECTIN3 ULK4 WDR59 FTO FAM110B BBX NR3C1 ABLIM1 RPL30 EPB41L2 MMP16 PLEKHA1 POU6F2 PSENEN KIF13A CTNNA2 TRAF3 PITPNC1 TOMM20 YIF1A SMC6 HSP90AB1 AHRR GCLM NR4A2 PARP8 CLGN ARMH4 PLS1 PDLIM5 TMOD1 PLCB4 XKR4 PAPPA2 IKZF2 PKIB PAPSS2 GLCCI1 NHLRC2 ANKRD13C PDIA6 SH3KBP1 ASB4 SSR4 STXBP5 MLPH CAMK2G SRBD1 GPR137B GPM6A PKM DPP4 TTN LINGO2 CLK1 FUCA1 PARVB PLPPR1 AKAP12 HCN1 AKAP13 SYT16 GULP1 CYYR1 CAPS2 SPCS1 NLGN4Y SLC39A14 FGD4 SEZ6L NAV3 NCOA7 ABCC8 KANSL1 ELP4 NDUFC2 DNMT3A TPST1 TUBB4B FCHO2 JAKMIP2 PDE3B TBL1Y RALYL CCDC88A PHIP PPFIA2 INSR CD2AP CADM1 ZCCHC7 MBD5 SVIP TCEAL2 ATP2B1 ARIH1 APOL6 ARB2A MIS18BP1 NAMPT CBX6 ALDH1A1 C2CD4A NDEL1 HECTD4 EPHA6 CACNA1A SLX4IP CD46 MAP9 MT-ND4 CTBP2 SSBP2 EPG5 DSCAM CRTC3 ZNF395 MAML3 TSHZ2 RPS12 TMEM205 DYNC2H1 TRAM1 GRB10 JAK1 ACYP2 MYOM1 PDCD4 MYH10 KDELR2 SNED1 ODC1 TNFSF10 NT5C2 PBX1 SLC12A8 CFAP44 RAB11FIP1 APPL2 FRS2 DCHS2 ERLEC1 CD99 USH1C RPS8 GC EPC1 BPNT2 RYR2 TRPM3 MYRIP NEGR1 RPL32 USP3 TPK1 LIN7C ARL1 SLC38A1 RPS23 PDZK1 R3HCC1L GRM7 TRIM2 ATXN1 FAM135A LRRC49 GIPR RORA LRFN2 NHSL1 NFAT5 TMX4 PRKCA HEPACAM2 FAM184A USP32 CDH20 PLEKHA5 GSN MCTP2 CCDC91 NHS PGRMC2 MCU PTK7 PCED1B GNAI1 CHM NYAP2 SNAP91 SCD5 C2CD5 UNC5B IER2 NEURL1 TMEM176B TUBB ARGLU1 EEF1B2 SCGB2A1 SLC8A3 MCL1 ELAPOR2 BACH1 RASGEF1B HHEX PFKFB2 CRACD JAK2 SYT4 LMNTD1 FAM162A RFFL SFMBT2 BEND7 MYH14 SEC61A1 MTMR7 NEU1 CNTN1 LLGL2 FMN1 TJP2 EXOC6 SLC25A27 UCHL1 CDC42BPA DOCK3 CIROZ SFMBT1 MLIP SREBF1 WNK2 GRSF1 DTNA NEDD4L RNF180 C14orf132 PTP4A3 A1CF CHD6 SERGEF NUDT4 DIAPH2 DENND2B MAPRE1 PGK1 ATP6AP1 OCIAD2 RAPGEF4 PPP1R1A STK32B PHF21A CCDC50 ID2 LYST SMARCA2 TBL1X SLC43A2 PLXNC1 ANXA2 ZNRF3 UBE2K AKT3 PTPN12 SLC7A8 NPFFR2 VMP1 NRIP1 SLC9A9 ASXL1 CD44 HLA-C RPL15 SMPD1 RAP1GAP2 CDK5R2 TMEM60 FNDC3B CACNB2 GRIA3 TBC1D22A RPS6KA3 PER2 ZKSCAN1 ANXA5 YTHDC1 MYDGF SPCS2 EPB41L4B FAM13B CACNA2D3 ZNF331 DNAJC6 RTTN FBXL17 NT5C3A USH2A ARHGAP32 SGCE TMEM200A ZNF10 SPTBN1 NCALD CHD2 ERO1B ENTREP2 DOCK1 PLIN3 LPP NUCB1 SLC4A8 SYT13 MRPL40 ACTN1 DCAF16 MEIS1 STIM2 CNKSR3 DMD HS2ST1 MAP4K3 FAM171B SCTR EPHA5 VWDE FOXO3 IRAK1BP1 ID1 ERN1 MLLT10 SOX6 NRP1 NR3C2 FRY THSD7A ELF3 ZCCHC2 CASR CDHR3 GRK3 SOX5 SELENOM RNF213 PTPN13 TAB3 LRCH3 GCG BTRC QDPR KIF5C NLGN1 CCDC7 CPE C9orf72 SLC29A4 GRIP1 OPRD1 RAPGEF2 ST6GALNAC5 RPS3A PPP6R2 MLXIPL INS CACNA1B SFT2D2 LRRC8B KCNT2 PPP1R14B PLCXD3 DEPTOR PRG4 MINDY3 GSK3B DACH1 CCDC30 EID1 ZNF608 TTLL5 CDC42EP3 MED13L PCDH7 RPL23A PTPRD ABCC9 ATP8A1 RGS4 UBE2H MAP3K15 PAM SUSD4 TRPC1 ZSWIM6 MTUS2 CDC42SE2 FSD1L NEFM WDR25 ASXL3 CEP112 ADCY2 VEZT IGFBP2 GABRB3 FHOD3 RPS19 MAP3K4 C1orf21 TACC1 EML5 RCN1 NEO1 SLC6A6 PAX6 RBP1 RABL6 HMGCLL1 TOX ETV6 MCF2L2 RPL10 PRNP CDYL PARD3B KRT18 PTP4A2 SLC25A29 DOP1B ARCN1 ABHD16A BCAS3 RPS29 LPIN1 RPL10A CNTN5 EPAS1 RPL35A PRLR CPNE3 ST18 THRB SH3D19 HIVEP3 ARID1B TCF20 HDAC9 CACNA2D2 SLC6A4 APLP2 AMOTL1 EPS15 REG3A TENM3 TMEM236 BCAR3 MYO9A UNC5D TMED2 TMEM65 SDK1 DIP2A JUN BMERB1 VPS13B SRPK2 WDR7 ANKRD44 PACS1 DIP2B LIMS1 FANCC LRFN5 SCG5 RPS15A HPN GAD2 SESTD1 FCHSD2 MAMLD1 ARL6IP1 SLC16A9 ESRRG PRSS23 RTN1 BICRAL TSHZ3 CCSER1 MAP3K5 BAIAP3 LCOR CAMK2D MLEC SGIP1 MNAT1 SESN1 XBP1 PGAM1 ATP6V1G1 CPD TMEM208 SHROOM3 MAGT1 PTPRK DNAJC12 ESYT1 SLC8A1 PSMB1 RPL28 LCORL TMEM178B WWC1 MBOAT4 ATP6V0B GRIA4 WWOX TET2 FAAH2 SCP2 KCNH7 SLC35F3 PLCB1 PPIB ATAD2B SYT7 KLF7 FANCL DHRS7 GATAD2B ENO2 RFX3 CFC1 LRRFIP1 TTC19 CPEB3 FGF14 SAMD11 PTPRN FAM149A KDM5D TUBA1A TMEM59 PDE5A ASIC2 MOB1B PDE7B TTR FBXL20 TMEM164 TRIM9 STK33 RIN2 RGS7 COBL SLC4A10 CSRNP3 ERC2 IDI1 ZNRF1 STXBP5L BICC1 LRRTM4 TCERG1L ZNF518A PARP14 PAIP2B SCG3 ARMCX5-GPRASP2 TNRC6A EXOC4 PTBP2 SYNE1 TBC1D8 SLC38A2 TIMP2 VPS41 TJP1 XYLT1 NPNT PIR GRB14 SIL1 MAFB CDK14 COL27A1 DNAAF9 TPP1 CREM SPPL2A SSX2IP C1QL1 TPP2 CREB1 TMEM108 RBBP8 ZNF644 DHRS2 FBXW7 HIBCH ATP1B3 KLF12 CNTN3 CDIN1 EGR1 ABHD3 IFT57 ZNF516 RPS14 SMIM24 C1GALT1 PNRC2 RIC1 KCNK1 ZXDC GRIA2 USP9Y PPM1K PDXDC1 GLB1 SSR3 TMEM117 LIMA1 KCNIP1 PCSK1 EHMT1 DLG2 TCAIM DOCK10 SLC7A5 SURF4 CTNND2 SPATS2L PRKACB LAPTM4A SLC25A12 HLA-B SEC61B CCDC198 S100PBP GAPDH MLLT3 RREB1 SELENOS EYA4 MYO10 SRPRA ZBTB20 ZSWIM5 TMED3 TPCN1 SLC4A7 GNAQ GNAO1 TTC39B CD164 SEC24D GLI3 DCUN1D4 PHLPP1 GDAP1 PLCH1 ILRUN RPS7 RNF6 CANX CHRM3 TDRP ZNF827 CHN1 SLC6A17 JMY ARSJ SERPINA1 CIB1 RAB3GAP2 CLIC1 TMSB4X KIAA1549 NUDT9 DOCK7 QKI PALLD AMFR LMBR1 FGFR1 VAV2 PDE10A IQGAP1 SOS1 PLCL2 EMB GMCL1 GALNT2 SERTM1 KCTD3 PPM1L FARP1 PTK2 IDS RPS6KA6 EFNA5 CYP51A1 MCC RABGEF1 TMEM176A BACH2 PRKN GDA ARHGAP26 FFAR4 MYO1D LSAMP NDUFAF6 FUNDC2 LAMB1 RUNX1T1 SRRM3 TMEM132A VAT1 CD36 ECHDC2 SH3GL2 ACVR1C HSPA1A LIMCH1 B2M TXNIP VGF RFX7 ATP6V0C SAMD12 KIAA1549L CDKN1C FRMD4B LOXL4 WWC2 POU2F1 L3MBTL4 F10 FHIT KIF1A RALGAPA2 EFCAB6 RPL37A SERPINE2 KDM7A TBC1D4 KDM6A ZNF141 FAP NFKB1 RIC8B TBC1D1 OSTC TFRC DIRAS3 SEMA6D ARHGAP1 DNAH7 STAT1 GCNT1 IRX2 PEBP1 CTSD INSM1 DNAJC3 CBFA2T2 FTL PELI2 TPPP3 NANS RPL7 CAPZB DPYSL2 SYNE2 ANKRD6 TM4SF4 IGSF11 SGK3 SERPINB1 UTRN PPM1E ARHGEF10L CHPF RPS25 ARHGEF3 VGLL4 NAV1 ABHD2 FOCAD PTPRT PRKAG2 GHR CAPN2 ARFGEF3 H1-10 RPL38 FOXP1 IQSEC1 RPS27A SST DAD1 STBD1 ARG2 FRMPD4 SCD MANF KCNJ6 HSPA13 PATJ DYNLL1 LRRTM3 MED12L FBXL4 NCKAP5 IFT80 KCTD16 TCF12 G6PC2 CHCHD2 PSPC1 EPB41L5 RNF2 VDAC1 SPTB ZNF609 BEX4 MRAP2 DGKD CLDN7 ORMDL2 PLSCR1 MARCKS PPM1H TMCC1 PLAGL1 PDIA4 PEMT HTATSF1 RBP4 TBCEL NEK1 ETFB TMED9 CISD2 PSAP MAP4K4 ZNF462 CXXC4 GAB1 KMT2A PCDH9 CNTN4 ATF7IP OSBPL8 IMMP1L BNIP3 CYP2U1 ARHGAP21 WDFY3 S100A6 WLS PLXDC2 MS4A8 CHST9 PSME2 PROX1 AUTS2 ITPR1 ADARB2 ARHGAP44 EVI5 UVRAG MAGI1 LRIG3 GHSR ARHGEF12 REV3L FAF1 SMURF1 ABTB3 NAV2 SLC38A4 GNL3 RABAC1 DPP10 ADAMTS2 ROR2 SDF2L1 FKBP11 EIF4A2 TMED4 GLRA1 HMBOX1 TMED10 MT-ATP6 NMNAT3 SPATA13 LAPTM4B HIP1R ST13 BCHE BSG CD9 NSUN7 GRIN2A EYS KLHL42 LRCH1 SMARCA1 HOMER2 YES1 RPS10 MTMR3 SYNDIG1 MAN1C1 ATXN7 B4GALT6 ITPR3 KCNJ3 SORBS1 GLP1R LNX1 NUP98 PDZD2 MBOAT2 ELF2 PCNX1 SPIDR MAP1B CBLB LARP4B SPOPL EEF1A2 FARS2 PEG10 EML4 TMEM123 FSTL5 FMNL2 SLC22A17 CNTNAP5 ZNF91 PRDX1 ID4 MEIS2 MEF2A SARAF DPYSL3 AGAP1 REEP3 FRRS1L WASF3 NRG1 GNAS CDH10 CDH1 TMEM260 FAM13A SMAD9 PRKAR1A PCSK2 TLE1 CHIC2 USP37 TCF4 PDX1 SSTR2 FOXP2 PTEN HECW2 WHRN ENO1 MAL2 WWP1 KIAA0319L IGFBP7 TNFRSF12A FXYD5 IRS2 MAGEH1 GLT8D1 CRY1 FAM3C PPP4R3A CEP126 ABLIM2 ATP6AP2 LRBA PGR TRMT9B DEPP1 FAM135B ELL2 CTRB2 PTPRJ ANKS1B CACNA1C GNG4 PRKCH CCNL1 MYO5B TMEM64 KAT2B SLC35F4 MMRN1 SETBP1 RBM33 EVL KIFAP3 LMAN1 PCDH10 SNAP25 BTBD3 HS6ST3 NR4A1 SLC4A4 UBC RNF38 ADCYAP1 GSTP1 HSPA8 DYNC1I1 CAMTA1 HOMER1 NUMB IER3 CBR4 OTULINL NOVA1 TENM4 MYO16 PRUNE2 KCNMB2 AQP3 NDRG1 ANK3 CACNA1D PELI1 EHF ADAM10 APH1B FBXO17 MPPED2 PITPNM2 ARHGAP12 KCNK16 RGS2 GPATCH2 VMA21 PCMTD1 RPAP2 OSBPL6 FAM168A CA8 NRCAM TRIO GUCY1A1 BTG2 CBX5 PCLO EDARADD TSPAN2 RASAL2 PTPRN2 ESYT2 CAMSAP2 ADD3 GCH1 EMP2 OLA1 MICU2 CD99L2 CEP85L DLK1 PHTF2 TTC28 MPDZ NALF1 SLC7A2 RFX6 ST7 JMJD1C DNAH6 WDR27 CMTM8 SRP54 PLK2 AGBL4 PEAK1 SAMD4A ZNF385D
